Paper: PMC5320544
Source: Rummagene, which extracts columns of genes from supplementary tables. Genes are given as human symbols even where the study used another organism, and not in the table's order.

Column: CG-17-416.nxml--Unnamed_3
Caption: **4**  List of SNPs with p-value <1×10-5 in the European populationUSH2A-GRAMD1BACSS3NPAS3SMYD3HDAC9PTPRN2MECOMLOC102724959
Genes (11): MACO1, TET2, CFAP54, TMED8, STPG4, MSRA, POLR3GL, KCNH1, ABCC1, ST6GALNAC1, MACROD2

Column: CG-17-416.nxml--Gene_Symbol
Caption: **4**  List of SNPs with p-value <1×10-5 in the European populationUSH2A-GRAMD1BACSS3NPAS3SMYD3HDAC9PTPRN2MECOMLOC102724959
Genes (8): PTPRN2, GRAMD1B, MECOM, HDAC9, SMYD3, ACSS3, USH2A, NPAS3
